Paper: PMC7892438
Gene lists read by software from the paper's tables and supplementary files (Rummagene). Names were converted to human gene symbols, whatever the organism studied; row order is not kept.

Column: fvets-08-618124.nxml--Gene
Caption: in GenBank, specific primers for the IFN, ISG, and ARV σC genes were designed (**Table 1**)  Primers used in this studyARV σCIFNAIFNBOASGAPDHIFITM3MXPKRVIPERINIFIT5ISG12ZFP313DDIT4IFI6CD47
Genes (11): CD47 IFITM3 IFI27 DDIT4 IFNB1 IFI6 IFIT5 MX1 EIF2AK2 GAPDH SMOC1
